Paper: PMC4198472
Gene lists read by software from the paper's tables and supplementary files (Rummagene). Names were converted to human gene symbols, whatever the organism studied; row order is not kept.

Column: v1.xml-Table_2-Unnamed_1
Genes (5): IFNAR2, IL10RB, IL12B, RIGI, TLR4
